Source: Rummagene, which extracts columns of genes from supplementary tables. Genes are given as human symbols even where the study used another organism, and not in the table's order.

Genes (138): TPBG DPY19L4 FN1 SCARB2 SUN1 HEXB BGN ST14 TPP1 MIA3 TMTC3 LNPEP TFRC ITGA6 NUP210 DSG2 HSP90B1 LGMN CRTAP PRELP DNASE2 CALU TOR1B TOR1AIP2 ITGB1 SCGB2A2 SORT1 GPNMB PPT1 LUM FKBP9 ATP1B1 ZG16B SUN2 LAMA5 SEL1L PCYOX1 GAA GNS CNNM4 KIAA0319L EMC10 VTN CTSC CILP PRKCSH SSR2 HLA-A DPP7 BST2 TGFB3 IGF2R CD68 KLK5 SSR1 LAMP1 STT3A FKBP10 LAMC1 P3H1 CREG1 THBS1 AEBP1 ITGB5 TNC OLFML3 CLPTM1L EMC1 STT3B CLPTM1 NCLN APMAP PLOD1 LMF2 POGLUT1 PRCP TMEM87A AZGP1 IDUA ERO1A NCSTN PLXNB2 ANPEP HSPA13 EGFR CTSZ HYOU1 DSC2 PON2 THBS2 SERPINH1 MAN2B1 THBS3 NCAN COLGALT1 EPHB3 CD47 GBA1 LMAN2 CTSD RCN1 CTSA PXDN UGT8 TMED9 RPN1 SYPL1 PLOD3 PGAP3 LAMP2 COL3A1 STIM1 PLOD2 ADAM10 ATRN CERS2 BSG UGGT1 PSAP IGDCC4 ASAH1 ITGA2 LGALS3BP PTK7 GGH TACSTD2 PLBD1 CPD FMOD SUMF1 PIGT PTGS2 CD109 SCGB2A1 F2 TOR1AIP1 COL12A1 ELAPOR1
Column: mmc3.xlsx-Spectral_Library-Genes

Paper: PMC12887801
